Paper: PMC11236750
Gene lists read by software from the paper's tables and supplementary files (Rummagene). Names were converted to human gene symbols, whatever the organism studied; row order is not kept.

Column: fpsyt-15-1422511.nxml-Table_3-Unnamed_0; Table_2.docx-0-Unnamed_0
Genes (5): CRP, IL2, TNF, IL6, CCL2

Column: Table_1.docx-0-inflammatory_cytokines
Genes (6): IL2, IL10, CRP, CCL2, IL6, TNF
